Paper: PMC5011996
Gene lists read by software from the paper's tables and supplementary files (Rummagene). Names were converted to human gene symbols, whatever the organism studied; row order is not kept.

Column: 12958_2016_Article_193.nxml--Emb
Caption: In mimickery routine, the 37 specimens were randomly coded as 4 patients (in Table **1**)  Comparison of embryo ploidy between two PGS 2.0 assessmentsA1A2A3A4A5A6A7A8B1B2B3B4B5B6B7B8C1C2C3C4C5C6C7C8C9C10D1D2D3D4D5D6D7D8D9D10D11
Genes (19): ACKR2, C12orf57, C2, C3, C4A, C5, C6, C7, C9, CD80, CENPX, DIO2, DIO3, MAB21L3, NDUFA2, PLEKHM1, SEMA4D, TWF1, UBA7
